Paper: PMC11015551 (part 4 of 4)
Gene lists read by software from the paper's tables and supplementary files (Rummagene). Names were converted to human gene symbols, whatever the organism studied; row order is not kept.

Column: 12915_2024_1879_MOESM3_ESM.xlsx-14_Specific_D4_upregulated-Ensembl
Genes (682): KMT2E CDC16 SENP2 DOCK7 ANKEF1 GPX7 ATP11C NBDY ELAVL2 BAHD1 ELL2 FAM199X IL15 GBP4 PTPRJ HLA-F ABLIM3 PDCD7 SAMHD1 JADE3 RNF152 EMC1 KIF21A HLA-DPA1 ZNF503 PDK1 DHRS7 VPS39 CXCL8 TNFSF10 ARRDC4 UCHL3 PELI2 HNRNPH2 BPIFA1 TMEM203 PTPRU B3GNT9 SCARB2 RAB26 SERINC3 MMP16 SPPL2A SERINC1 VPS54 RBM47 CCDC136 YBX1 APPBP2 USP25 HIVEP2 GADD45A SLC41A3 VAMP3 INO80 PRDX1 JAK1 HLTF ENDOD1 ATP1B1 CEP350 ZBTB4 RB1 TAPBPL SPTSSA HADH PROS1 GNG4 PDE7B SARS1 FBXO2 H3C10 WASF3 TCEA2 SVOP RIMS3 STS NAMPT PGM1 RUBCN SCPEP1 KIAA0232 HHIPL2 H2AC6 NIT2 SEZ6 PPIF CDKN2D SLC9D1 PTGFRN ZBTB18 SEPTIN6 SLC27A5 KCNE4 SMAP2 TENT5A FNDC3A CCDC191 DENND4A RUNDC3A PLS1 VAV3 AKAP11 SPAG4 F8A1 GABRA2 TDRKH TSC22D2 RIPK4 MSX2 UBE2L6 KCNC1 PCYOX1L SNX7 HLA-B CTSC PICALM CYB5R1 ODF2L PPP1R2 NDUFB5 BACE2 RAB1B CDC42BPA LACC1 GAR1 RALGAPA2 CHST14 TXNIP PPP1R3F CCL15 G0S2 RPAP2 SNCAIP ZDHHC20 WWTR1 TBC1D9B EMC7 IFT52 PIGZ RPS3A APMAP UNC5A ARHGEF2 RIMKLA SLC23A2 SEPTIN3 CARMIL2 PYROXD1 NUMB ARID5B TRIP4 S100A9 YPEL3 CABP4 NIPSNAP2 RSAD1 ETFDH ARMCX3 IL13RA1 RPA3 CAT UBE4B RCN1 TMEM80 GOLGA8B RNF168 TMEM41A STRIP1 HLA-DMB GRIN2A CHD7 ACYP2 HSD17B14 NFIL3 POGLUT2 CADPS2 MET SMIM20 UBXN7 MIGA1 STX5 STAT5B B3GALT5 CCDC92B FYTTD1 CCNL2 BSDC1 FBXO45 SH3GLB1 RCBTB1 CCDC28B PEX11A BBX CASP1 TUSC3 LPIN2 LIMK2 INPP5B PITPNA PIK3C2B SRGN PGAM1 TMEM59 ACAP2 COMMD2 TSC22D3 MTIF3 CYP4F3 SMAD3 GLUL MINDY1 RTF1 TMEM187 FMO4 CFTR IFT25 GPSM3 SNX13 PIGS HACD3 SCAMP1 YKT6 FOXG1 EIF4G3 CRY2 SLCO2B1 CAMK4 HLA-DRB1 POFUT1 PPIC SAMTOR TAF5L PLA2G4A FCGRT HLA-DRA PDGFD CDIPT HLA-DMA SYNDIG1 VEGFB LRP4 SESN2 CDK8 BICDL1 TMED4 PIGX CLIC1 ZFYVE9 PIR RAB39A SMARCA1 ROM1 BCL2L2 LIN28A APOOL DNASE2 FAM117B XKR7 OGDHL RPAP1 BNIP3L PAK2 PRXL2B RBM4 DIPK2A AIG1 IFTAP TCEAL4 TUBG2 KDM5B TET2 FBXO44 NRDC DZIP1 B3GALT6 GLCCI1 SKAP2 CPD ZNG1F SLC50A1 SNTG1 KTI12 SAT1 SV2A MAGI3 CCDC32 UROD KCNH2 HMGN5 NCOA1 ALKBH4 USF1 FAM162A S100A11 SLC4A4 DNTTIP2 LMO2 H2BC21 CACNG2 CCDC7 FKBP9 VLDLR NKAIN1 SCG3 RAB11A PJA1 TSEN15 NUDT5 NPTX1 BNIP3 RNF214 CBLB CD46 MCF2L POLR2G UBA1 POLA1 ORM2 CSNK1G1 KCTD12 TPP1 BHLHE41 SLC8A2 NPTXR FAM219A DIAPH2 NPR2 EFCAB7 CHCHD3 CYP4V2 TNFRSF11B RCAN3 GBE1 IGSF10 CUEDC2 PLA2G12A ASRGL1 PELI3 TMEM230 IARS2 PSMD10 HBP1 ZNF629 MX1 CCDC90B DPYSL4 IFI44 PPP1R15B PTGS2 SEC11C ZMYM2 VAMP2 CPE ZMYM3 MCTP2 TRIQK CAP2 MLF1 MTHFD2L BCL2L11 PHYH MRPL57 PLOD2 PDE6D PAX5 WDR17 LIX1L NDUFV3 CD74 CTTNBP2 RAB3C TNC UNC119B CNPPD1 MGAT5 IL1R1 SLC36A4 PSMA4 POGLUT3 ITGA4 GNG2 TMED5 EIF4H SH3BGRL UBQLN4 SLC9A9 KREMEN2 MISP3 PTPN13 MGST2 EIF4G1 MCUB MYL5 PTPRS IFI6 PIBF1 CXCL3 ARK2C RPL41 ID1 ZSWIM5 PLEKHA6 KYAT3 ARB2A STRBP SVBP TSPAN7 TSC22D1 SERTAD3 LMLN CLSTN2 STK17A BRINP1 MRS2 TBC1D4 GARS1 AFAP1L1 KCNH6 MAP7D2 PALS2 SMOC1 CHAC1 METTL23 EOLA2 SULT1A1 METTL14 MCCC1 CDH2 GPHN QSOX1 SLC66A1 RIMS1 FBXL12 ACP6 NRXN3 PRKACB DYNLT3 PPA2 B4GALT4 TNFAIP8 ULBP1 CEMIP2 TTC9C PCYT1A TCAF1 NT5DC1 PNPLA8 NPAS3 REPS2 HECTD2 TMEM42 EPHA4 BBS7 GCA HCN3 SOAT1 TYRO3 CEP112 TMEM151A ZNF395 DHRS11 RRAGB HS2ST1 SNX2 KIFAP3 ZBTB37 NEK1 SRRM3 SLFN5 SLC1A3 PTPRH PTPRA C17orf58 AKR1B1 RPP25 SLC39A8 RIT1 IGFBP5 PTPN14 IFIT2 PLCB4 ZNF385D NDFIP2 SCRT2 TRPS1 KLF10 ZNF326 SLC35B2 BCL10 H2BC5 ARSK TRIB3 MRPL47 BDH1 MAN1A2 NBPF14 EIF4A2 CELSR3 FGF14 COG6 ZNF609 HTR7 DHX32 KIRREL2 WDR26 SLC7A11 MEIS2 MNS1 LCORL RAB15 WDR53 CROT TM2D3 S100A8 CBLN2 B4GALT7 LRBA ERC1 RGS9 CPT1C TMEM140 DPY19L1 EPB41L5 UBE2H MMD KLF12 GPRIN1 CYGB UPF3A AP3B1 KIF16B NPTN AP3D1 KNL1 CIRBP KCNAB2 SYT5 PDZD11 MIA3 AKR1C3 RAB13 RPN2 FUCA1 PCSK1 LGMN ATP9A P4HA1 PAM CDC42 STK4 GHDC DNAJC5 ST8SIA1 CRYL1 SIRPA TMEM179B MTURN SLC16A7 VGLL4 SLC68A1 KIF5C FZD3 ASPH IFT88 LRCH1 TMEM121B VPS45 MLLT11 KBTBD7 TARS2 GNPAT GPRASP2 CHMP5 CLSTN1 CTH RABGAP1L ARLN CDK5RAP2 DNM2 PJA2 MED11 NBPF26 RASL11A SSBP2 ATG3 OLFM1 AAMDC PGGT1B RNF135 PCCA TUT4 SMPD3 LMBRD1 HIBADH GBP2 PRKCI SLIT2 CEP19 NCOA6 THRB CCDC112 TLCD4 RAD51 OTUD1 PHF21A RBFA COX5A NOL4L TBXAS1 ICAM1 CDKN1A HYAL3 ATP11A LEF1 ERCC6L2 VCF1 IAH1 UQCRHL CYP1B1 GCLC CTSO NAA38 H6PD LMO4 ZIC2 LHFPL5 RANBP3L ACSL4 KTN1 PHTF1 MORN2 RB1CC1 H1-0 ARV1 CFI OSBPL2 ASB7 EIF2B3 AUTS2 SEPTIN8 YEATS2 ZNF639 YIPF6 FAM89A GLI3 ANGPT1 IMMP1L EPB41 RTL8C ZDHHC4 HLA-A ARL4D TRADD BAZ2B DTX3 ATRN ERMP1 PLA2G4C ALDH3A2 AKR1B15 GPKOW CARS1 CHST1 AK5 ARMCX5 ITGA8 KIAA0319L TRIR EGF RARRES1 MOCS2 ARG2 PDK3 SH3BP2 MFSD6 ZC3H13 OSBP2 INTS3 ATP5IF1 BLTP1 FNBP1L

Column: 12915_2024_1879_MOESM3_ESM.xlsx-14_Specific_D4_upregulated-SYMBOL
Genes (678): POGLUT2 HLA-DMB PHYH H3C10 SLC4A4 VEGFB MCCC1 TENT5A FKBP9 DNAJC5 NOL4L IL1R1 ZDHHC4 BICDL1 ZNF385D PTPN13 KCNH6 SNX13 NUDT5 ALDH3A2 TMED5 ST8SIA1 HECTD2 TET2 PITPNA SEC11C MTIF3 PLOD2 CD46 PTPRS SCRT2 METTL23 DHRS7 CELSR3 TCAF1 POLR2G RABGAP1L TSPAN7 KCNE4 SLC35B2 CTSC SKAP2 EMC7 YIPF6 TRIQK PRKACB SNX2 MAN1A2 SERINC3 NRDC CAMK4 TLCD4 TRPS1 NAMPT HYAL3 FGF14 VAMP3 CIRBP ZDHHC20 PIGS HLA-B VAV3 CAT RPAP1 KIF21A PNPLA8 GLI3 TMEM203 STRBP TMEM80 HIBADH FMO4 PTPRA DHX32 IL13RA1 SH3GLB1 PPP1R2 PPP1R3F SLIT2 BCL2L11 WDR17 OSBPL2 CRY2 TUSC3 OSBP2 SLC27A5 GBE1 TNFSF10 TRIB3 RTF1 APOOL ATRN SLC68A1 CYP4F3 PELI3 CLSTN1 MGAT5 ABLIM3 VPS54 ZNF503 CRYL1 EOLA2 BRINP1 GBP2 KDM5B POLA1 PGGT1B GPKOW SLC39A8 SRRM3 SYT5 VAMP2 KCNC1 PCYOX1L IL15 ERMP1 EPB41L5 UBE2L6 S100A11 TMEM59 TUBG2 PJA2 ARV1 PYROXD1 KLF12 KCNAB2 NFIL3 B4GALT7 VPS39 GNG4 CTH CXCL3 MED11 MEIS2 TBC1D4 B3GALT5 PIGX SPPL2A PCSK1 SESN2 UBE4B CHD7 AP3D1 KBTBD7 SLC36A4 SMIM20 PLA2G4C P4HA1 EIF4A2 DYNLT3 GHDC MGST2 KTN1 CCDC7 PCYT1A IARS2 ATP1B1 SULT1A1 CHST14 MLLT11 GPRIN1 TMEM140 RAB39A MTHFD2L SCARB2 IGSF10 CFTR ARLN ATG3 TDRKH EIF4G3 RB1 FAM199X GPHN LRCH1 VPS45 XKR7 RPA3 NIT2 AKR1B15 NBPF26 ZNF609 ZFYVE9 MIGA1 RAB26 HACD3 FCGRT H2AC6 ENDOD1 PAK2 DPY19L1 NCOA6 NAA38 NPAS3 UROD ATP11A MCF2L AKAP11 TMEM187 RNF168 LRP4 CYP4V2 TMEM42 CCDC136 ARID5B SAMTOR KYAT3 PTPRU ZIC2 C17orf58 MET CYGB PPIF LEF1 PHF21A PRDX1 MORN2 TNC GPX7 CDKN2D HMGN5 NDFIP2 CHMP5 SV2A HNRNPH2 RAB1B FBXO44 LIMK2 CPT1C IFT52 YKT6 YBX1 PIK3C2B BNIP3L SLFN5 SLC23A2 ARMCX5 RUNDC3A POFUT1 UBXN7 VCF1 RGS9 FZD3 USF1 DNTTIP2 CDC42BPA SLCO2B1 RIT1 BBX SIRPA VGLL4 RUBCN RNF135 PDE6D DHRS11 CDKN1A PTPRH MOCS2 GBP4 PTPRJ TBC1D9B HLTF B3GNT9 IMMP1L RCBTB1 ARL4D PPIC PDK1 LMO4 SLC50A1 NPTXR MMD USP25 RTL8C PGAM1 NCOA1 ERC1 EMC1 WDR53 FNDC3A HLA-DRB1 RAB11A ATP9A ZSWIM5 GAR1 CLSTN2 HHIPL2 HLA-DMA SEPTIN3 ZNF629 INTS3 FBXO2 CCL15 CDH2 FUCA1 RBM4 RBFA MFSD6 FNBP1L IFI44 ROM1 SAMHD1 KNL1 DTX3 S100A9 UBE2H TAPBPL SLC9D1 LMBRD1 ANKEF1 PIR NUMB PRKCI H6PD RRAGB RSAD1 SLC16A7 AK5 CPD NEK1 CABP4 CDC42 CCDC90B ARB2A GCLC CYP1B1 ALKBH4 TM2D3 TAF5L INO80 CLIC1 ODF2L MX1 DENND4A ARG2 CYB5R1 BNIP3 PTGS2 SVBP B3GALT6 RANBP3L KCTD12 BCL2L2 NIPSNAP2 MCTP2 IFT88 ICAM1 TMEM230 BACE2 HCN3 AUTS2 APMAP TRADD UQCRHL ANGPT1 ELAVL2 CTSO PDGFD HS2ST1 PLS1 PDK3 UBQLN4 EGF GNG2 IGFBP5 RNF214 KIAA0232 OLFM1 HTR7 EPB41 RIMS3 RALGAPA2 CHAC1 PLCB4 MAP7D2 AKR1C3 PPP1R15B ZNF639 JAK1 CCDC32 NBPF14 MAGI3 TRIP4 PDE7B TXNIP KTI12 STRIP1 GADD45A LMO2 ZMYM2 H2BC21 HBP1 QSOX1 SEZ6 PTPN14 GLCCI1 GNPAT MIA3 CBLN2 MRS2 STK4 RASL11A SMOC1 BCL10 UBA1 SERINC1 MISP3 LIN28A WASF3 MRPL57 CARS1 COG6 THRB MNS1 STK17A EPHA4 MMP16 ETFDH CFI KIFAP3 CDK5RAP2 CEP350 SOAT1 RAB13 ELL2 S100A8 PTGFRN PEX11A ITGA8 ASB7 BAHD1 RPN2 RBM47 NDUFV3 BAZ2B TYRO3 WWTR1 TSEN15 PLA2G12A CCDC28B CSNK1G1 NPTN CCDC191 DNASE2 IFT25 IFTAP PDZD11 SNCAIP MRPL47 KIF16B RB1CC1 MCUB LIX1L ID1 SCAMP1 RPP25 ZBTB37 CARMIL2 TMEM179B PLEKHA6 PELI2 SCG3 SVOP HLA-F PIGZ RAB15 ORM2 EIF2B3 RAD51 DPYSL4 KIRREL2 ASPH SNX7 UPF3A TPP1 ZMYM3 AKR1B1 GCA GRIN2A CEP19 NPTX1 JADE3 ARHGEF2 LHFPL5 HSD17B14 BLTP1 RNF152 SERTAD3 BHLHE41 METTL14 AP3B1 CBLB PRXL2B DZIP1 CDIPT CHCHD3 PLA2G4A TSC22D1 SCPEP1 YEATS2 CACNG2 KIAA0319L RCN1 EIF4G1 UNC5A SENP2 CPE SEPTIN8 ATP11C PAM TMEM41A REPS2 TNFRSF11B PSMA4 ARK2C PJA1 GOLGA8B SPTSSA DOCK7 FAM219A GPRASP2 NT5DC1 BBS7 RPS3A MSX2 CROT PPA2 ULBP1 NDUFB5 ARRDC4 INPP5B RPL41 SPAG4 CADPS2 ACSL4 KMT2E CAP2 ACYP2 CEMIP2 FOXG1 CDC16 ARSK G0S2 TMEM121B CEP112 WDR26 CNPPD1 FBXL12 ARMCX3 IAH1 ACAP2 SRGN KLF10 CASP1 ASRGL1 SLC41A3 SSBP2 CD74 MYL5 PIBF1 DIPK2A LGMN PROS1 SMAP2 CCDC92B MINDY1 SLC1A3 VLDLR LMLN HLA-DRA ZNF326 TARS2 COX5A GPSM3 SH3BP2 RPAP2 UCHL3 DIAPH2 SH3BGRL SEPTIN6 RCAN3 CCDC112 RARRES1 FAM117B FYTTD1 LCORL IFI6 TSC22D3 STAT5B RAB3C LACC1 TMEM151A STS NBDY HIVEP2 PDCD7 AIG1 SNTG1 YPEL3 CDK8 TTC9C ITGA4 AFAP1L1 HLA-DPA1 ERCC6L2 MLF1 CUEDC2 TCEAL4 ACP6 SMARCA1 SMPD3 GABRA2 GLUL RIPK4 AAMDC SLC8A2 PICALM PCCA BSDC1 HLA-A ZNG1F UNC119B NKAIN1 PGM1 SLC7A11 RIMKLA TBXAS1 H1-0 RIMS1 NPR2 LPIN2 TNFAIP8 NRXN3 TSC22D2 CXCL8 LRBA OGDHL ZBTB4 SAT1 KIF5C STX5 HADH EIF4H DNM2 SLC9A9 SMAD3 BPIFA1 APPBP2 OTUD1 IFIT2 CTTNBP2 PHTF1 ZNF395 PAX5 ZC3H13 POGLUT3 FBXO45 CCNL2 FAM162A TMED4 EFCAB7 SLC66A1 BDH1 SYNDIG1 CHST1 B4GALT4 MTURN TCEA2 H2BC5 KCNH2 TUT4 COMMD2 ATP5IF1 TRIR ZBTB18 KREMEN2 PSMD10 FAM89A

Column: 12915_2024_1879_MOESM3_ESM.xlsx-16_PDT_correlation-Genes
Genes (342): UNC5B RNF150 PAPSS2 MAP9 LRRFIP1 LRRN2 CDK16 HERC2 SAA1 GDAP1 NDUFAF1 UFM1 PGBD5 SCN8A OCIAD2 ACKR3 CRIP2 LIMS1 GABRB3 ZNF264 PDGFRA AP3B2 NHS BMP2 SERPINB2 SPRY1 AKT3 KCNK3 MTMR10 CDK6 ACVR2A CYTL1 ME1 ABCG2 SLC29A1 CHML STC1 ITPRID2 SYP CELF2 PLPPR2 TTLL7 C8orf33 CYP27A1 WDR45 NBEA HIVEP3 BLOC1S6 ST3GAL1 IGFBP2 SERPINE1 FAM219B GFRA1 SQLE GJA1 ID4 MPI GRIPAP1 RASSF8 CHRNB2 DRD2 LOX ARNT2 MPP1 EPDR1 ITGAX USP9X SLC26A2 LAYN MAN1A1 TMEM14B BDNF MTUS1 LSM2 TUBGCP4 PPIB SPATA13 PMEPA1 NT5E LRATD1 BMP7 SECTM1 CENPH TNNT1 MAPK8IP2 ARHGAP11A VGF FAN1 PPP2R2B PACRG PLPP3 PREX2 L1CAM XRN1 SLC44A2 SELENOT CPLX1 DCBLD2 OSR1 PLXNC1 UPP1 TOP1MT ACSL1 RPL39L CLCA2 COL5A3 ETV1 MAPK11 CAMK2N2 MMP24 POMGNT1 IER3 GREM2 LAMA4 HTR2B ATL1 METRNL MAFB GAS7 SH3BP4 ZNF232 B4GALT5 PCDH1 P3H1 SHC4 PFN2 ZMAT3 BAIAP2L1 YPEL5 BMF CCDC80 TBL1X CDH6 CEP152 PCSK2 TMEM145 FLNC RESF1 CHP1 NRG4 ATPAF1 RFLNB ID3 GGA2 PRDX2 DPYD FURIN LYPD1 VARS1 NMNAT2 GPR153 GRB10 PLAU ERRFI1 MAP3K13 DAB2 ISOC1 TGFBR2 SCAMP5 TMEM100 CCDC69 PMP22 TMEM132B AP2M1 ITM2B RMDN3 ETV5 TOX NFASC ATP6AP2 ATN1 SYT14 PTPRG RNF7 SHOX2 UNC13A ETS2 MAPK12 TCEAL3 HOXA13 CHRM3 ASPHD1 CXCL12 SLC6A9 SEMA3C ADRA1D SEZ6L2 KLHL5 GOLIM4 APH1B AGFG2 USP11 EEPD1 STMN3 MID1IP1 RAB8B SH3BGRL3 PHLDA1 MARCHF4 STEAP2 TCTA PHF21B PTPRM EIF1AY TFE3 MAF TRRAP SNAP25 FNDC3B ITGB3 COL8A1 GALNT9 BEX3 NECTIN3 PIEZO2 INTS6 AGAP1 SCML1 TRIB2 KLF13 CDK5R2 SPAG7 POFUT2 A4GALT MEIS1 USP3 NOG PBX1 ENOX1 HERC1 MMP28 IFIH1 SCUBE1 RPS4Y1 TMEM178B HMGN2 TRIM9 HSD17B11 APLP1 NEDD9 PRAF2 KLHL27 UGDH INHBB MKNK1 IL20RB PPCS TMEM65 TBC1D1 CNTNAP2 NRIP1 ATAD5 CHD2 DEFB1 IFIT3 PPM1L SYN1 GPR19 MANEAL PYGL FBLN1 CD24 GPCPD1 TIMP1 SKIL FGFR1 PTPRN PIM1 BSN LMTK2 KDELR3 DEPP1 BCAR3 ENOPH1 PRSS35 EXD2 NEFH SOST FILIP1L HMGA2 DUSP6 CD276 ITGA11 RIMS2 PLSCR4 RBM20 PRUNE2 NALF1 LDOC1 FOXJ3 NCKAP5 MAP3K14 KBTBD11 SGCZ KIAA0930 CP RCN3 DCK BEX1 DISP2 SLC16A4 IRX2 ARMC9 DLC1 AK4 CADM3 VPS29 CCDC102B CHPF ITPRIPL1 CHMP7 SPON2 GPRC5B DAAM2 NSMF CD9 STEAP1 GLIPR1 TIMP4 TMEM198 RPS27L PTEN MYH10 PRXL2A APOO SCG2 PIK3CA CHGB CLDN11 COMMD3 OTUD5 EXTL2 SLC9A7 CPLX2 COL12A1 GDF15 NUDT22 MFSD1 SPATA6 SLPI CHRM4 EXO1

Column: 12915_2024_1879_MOESM4_ESM.xlsx-DEGs__shREST_vs_Control_HEC_1B-Unnamed_0
Genes (351): MIDN ENOX2 KHDRBS3 TMEM145 SLC25A35 PLEKHM1 NHSL2 RESF1 WDR72 SORBS1 NEDD9 TMPRSS4 PAQR4 SERTAD2 PLEC CALB1 VGF SMOC2 VGLL4 SNCG TM4SF1 AHNAK2 WNT10A EPHA3 LRRN4 AMIGO2 TBC1D8 MAST4 LAMC1 DENND3 HMGN5 GLUD1 USP2 FOXL1 TPRG1L RUNDC3A FGF18 SPATS2L HIVEP3 MTSS2 BNIP3L RIOK3 ENO2 BIRC3 CILK1 SCIN ASPH CYP4F11 TSPAN12 MDFI SCG3 PLEKHH2 TGFA AP3B2 CHGB DACH2 PHGDH RUNX1 PPP1R13L THBD FOXA2 TRHDE NOSTRIN ERRFI1 AKNA PPARGC1A EGFL7 LOC122539214 TGFBR3 SLK TWSG1 GDA MFGE8 NPTXR TNC THSD4 ABTB2 RRAGD PGK1 KNDC1 CELSR3 KLF2 TRIM55 AK4 AFAP1L1 RIMKLA SUSD4 VSIG1 SH3RF3 INSIG2 CTSE ADGRG6 ARHGAP24 MAP3K2 TNIK LGR5 TRIM67 NAMPT SCEL ZSWIM5 LGALS3BP CD44 LGALS3 MMP24 APOM AKAP12 BNIP3 MRC2 MSMO1 ELF3 CMKLR1 NUAK2 MYOF ZFHX3 HELZ2 STAT5A ETS1 CDCP1 PPP1R3B PTPRU KCNK3 KCNQ3 JCAD TUBB3 KLK10 MN1 AGPAT3 LRATD2 PCDH7 ACER3 LDLR NRGN FZD8 EYA4 EMP1 ATOH8 ADM KCNMA1 FAM20A RTN2 FBLIM1 SDC1 PTGR3 RIT1 PRR5L EPHB2 TMEM87B CD59 BDH1 SEZ6L2 BACH1 ST6GAL1 SUFU EPHA2 STC2 SLC52A3 SLC4A4 CYP51A1 PFKFB4 FOSL1 PRNP PGBD5 ITGB4 PLPP3 SMTNL2 P3H2 STMN3 PTGER3 AFF1 TNFRSF10D ID2 ALDH3A1 ERO1A NRP2 AMBP ST6GALNAC2 PROS1 ANXA4 SPRY2 CEMIP MAP3K5 TNFSF10 THEMIS2 RNASET2 DUSP5 PRODH2 TENM3 PHLDA2 RAB11FIP1 SPRY4 VEPH1 EDEM1 RORA ADAMTS15 EDAR KBTBD11 CHST2 BICDL1 UNC13A SASH1 FOSL2 SST PLAU DOCK5 IMPA2 ITGA3 HMGA2 IGF2R EPN1 APOL1 AHR KLF15 TMOD1 ATP10D DUSP4 TMEM43 SERPINE1 CITED4 ATXN1 ACSS2 KDM7A SLC26A2 XKR7 ST6GAL2 NPC1 HK2 SRRM3 GOLGA7B SMAGP EHD2 STK39 HMGCS1 RBPMS2 COL4A4 FAM110C TNFRSF10B SPTBN1 EPAS1 TRIM9 F2R PLAUR CCNE1 RDH10 SMOX SH3TC2 CA10 DEPTOR CHPF TUBB4A ARID3A TNFSF15 RHBDF1 SLC25A6 SLC30A1 KIAA0513 BSN VIM GDAP1 TSHZ1 B4GALT1 FOXQ1 LAMC2 MAPK8IP2 LIPH RAPGEF5 ANTXR2 DCBLD2 NAB1 SYP RAB27A TRNP1 MYO5B PDK1 RNF217 COL26A1 IGF2BP2 HIVEP2 KCNC4 MAML2 CHRNB2 KIF26B FGFBP1 KLF6 SGK1 TMEM151A CDKN1A SOX9 ITGA6 KCNJ2 ARL4C ANK1 ARFGEF3 PRXL2B SIX3 UBAC1 ZNF654 TMEM158 ABCA3 POFUT4 LSM11 TLR5 PLCB4 PANK3 DISP2 AHNAK KCNC3 SLC47A1 GRIK2 ZBTB18 NT5E GPRC5B CDKN2B SEC14L5 ALCAM SLC25A30 E2F1 ARRB1 DGCR6 ARHGEF10L TMEM198 MBP NKAIN1 IL6ST ANKRD2 TNFRSF12A LRCH2 MID1 SVIL UNC5A NCF2 TNFSF9 MPP2 B4GALNT3 DPY19L1 GATA4 CYS1 JARID2 PSD3 NPAS2 PDGFA TGFBR2 CERS6 C2CD2 ARK2C C11orf68 BLNK AUTS2 DLC1 PLCH2 ST3GAL4 CRYM

Column: 12915_2024_1879_MOESM4_ESM.xlsx-DEGs__shREST_vs_Control_HEC_1B-SYMBOL
Genes (350): ACSS2 E2F1 PLAUR PLAU ARK2C ACER3 ANTXR2 CILK1 PLEKHM1 C2CD2 CD59 ABCA3 ETS1 PRODH2 ERRFI1 KDM7A LGR5 KBTBD11 DUSP4 TNFSF9 LDLR KHDRBS3 STMN3 DUSP5 SUSD4 VIM ENOX2 TNIK PRNP ARRB1 TNFRSF10B AGPAT3 KCNJ2 RNF217 TRHDE MYO5B PLEC PDK1 SST XKR7 TMEM145 CTSE DENND3 RESF1 APOM AHNAK CA10 RBPMS2 SLC47A1 SLC25A35 RIMKLA CYP4F11 TMEM87B JARID2 MMP24 SGK1 NPTXR WDR72 VEPH1 RIT1 UNC5A PSD3 BDH1 BACH1 SOX9 KLF6 B4GALNT3 ERO1A PLCH2 SLC52A3 PHGDH UNC13A MAP3K5 ALDH3A1 SEC14L5 HIVEP3 GRIK2 GATA4 TMOD1 MBP SPTBN1 DISP2 CMKLR1 ALCAM PLEKHH2 TGFBR2 PFKFB4 PANK3 KCNC3 NPAS2 TRIM9 MSMO1 CD44 SCIN FAM110C CELSR3 TGFBR3 STK39 PTGER3 BLNK F2R TNC ITGA6 PROS1 KIAA0513 NPC1 IMPA2 ITGA3 SMAGP NEDD9 SLC25A30 ZBTB18 ITGB4 ARHGEF10L KNDC1 NRP2 DCBLD2 VGF TENM3 THSD4 TMEM43 SCG3 SORBS1 EPHA3 ST3GAL4 FOSL1 ADM RAPGEF5 CERS6 TMEM198 LRRN4 POFUT4 SUFU SPATS2L CHST2 ADAMTS15 ST6GALNAC2 SCEL TNFSF10 FBLIM1 GLUD1 TLR5 RIOK3 BIRC3 IL6ST CRYM LAMC2 SASH1 INSIG2 LGALS3BP CDCP1 LGALS3 NT5E SH3TC2 CDKN1A STC2 MRC2 EPN1 AFAP1L1 STAT5A SH3RF3 RDH10 EPHA2 SERPINE1 DEPTOR SNCG SLC4A4 SERTAD2 BICDL1 SEZ6L2 LIPH SMTNL2 PAQR4 AFF1 USP2 COL26A1 PGBD5 KCNQ3 ENO2 TBC1D8 ELF3 SPRY4 ANKRD2 ATP10D AMIGO2 CCNE1 IGF2BP2 AKNA AP3B2 PLPP3 SLC30A1 FOXA2 RUNDC3A CALB1 CEMIP ZNF654 ZFHX3 PHLDA2 AKAP12 HIVEP2 MPP2 TMEM158 ANK1 ADGRG6 FOXQ1 CHRNB2 CYS1 DGCR6 COL4A4 ID2 LRCH2 EDEM1 EHD2 KCNMA1 FOSL2 P3H2 HMGA2 KIF26B APOL1 SDC1 ARID3A TMEM151A FZD8 ANXA4 NUAK2 SLC25A6 TRNP1 HMGN5 RNASET2 TRIM55 TNFRSF10D AMBP VSIG1 DOCK5 HK2 FOXL1 RHBDF1 TNFSF15 MFGE8 AK4 VGLL4 CYP51A1 TRIM67 NRGN MTSS2 WNT10A NHSL2 EGFL7 LAMC1 PRXL2B KLK10 NAMPT ATXN1 SYP MIDN SLC26A2 TM4SF1 BNIP3L RORA CDKN2B NAB1 RRAGD NCF2 PCDH7 THEMIS2 PDGFA FGF18 MAP3K2 SMOC2 MAST4 PPARGC1A GOLGA7B NKAIN1 LSM11 ST6GAL1 MYOF EMP1 SRRM3 EYA4 PLCB4 TPRG1L ATOH8 MDFI AHNAK2 RUNX1 B4GALT1 AHR KCNK3 TWSG1 EPHB2 BSN TGFA TNFRSF12A ARHGAP24 MAML2 TSPAN12 GDA DLC1 TSHZ1 GPRC5B LRATD2 NOSTRIN RAB27A PRR5L EPAS1 ZSWIM5 MN1 SVIL CHGB THBD SMOX C11orf68 HELZ2 ST6GAL2 DACH2 TUBB3 JCAD TUBB4A BNIP3 AUTS2 KLF2 CHPF RAB11FIP1 HMGCS1 IGF2R MID1 SLK PTGR3 FGFBP1 GDAP1 ARFGEF3 PPP1R13L KCNC4 SIX3 ASPH RTN2 TMPRSS4 KLF15 UBAC1 MAPK8IP2 SPRY2 PGK1 EDAR FAM20A ARL4C CITED4 PTPRU ABTB2 DPY19L1 PPP1R3B

Column: 12915_2024_1879_MOESM4_ESM.xlsx-DEGs_shREST_vs_Control_MCF7-Unnamed_0
Genes (73): CELF3 RAB39A MAPK8IP1 SCRT1 SYP LRRC24 CKMT1A ATP1A3 SCN8A RELL2 AP3B2 SLITRK1 MMP24 STMN3 CARMIL2 KCNH2 CPLX2 KCNC1 RTBDN MAPK11 TMEM151A NFASC HRH3 DPYSL4 DLGAP3 SYT5 CPLX1 PTPRN2 KCNH6 ASPHD1 CDK5R2 PPM1E SPNS2 CELSR3 XKR7 CEP15 SPTBN4 UNC5A SCAMP5 PCDHA11 CHRNB2 RUNDC3A TMEM121B UNC13A SYN1 GPRIN1 GABBR2 SMPD3 VGF CCDC92B AMER3 KCNB1 LRTM2 PGBD5 DISP2 CAMK2N2 REST MAPK8IP2 TUBB3 TMEM198 HBA1 RTN2 SEZ6 KCNC2 SEC14L5 BSN PAQR4 GOLGA7B KCNC3 SNAP25 KCNK3 FSTL5 KREMEN2

Column: 12915_2024_1879_MOESM4_ESM.xlsx-DEGs_shREST_vs_Control_MCF7-SYMBOL
Genes (74): GOLGA7B CKMT1A CHRNB2 SNAP25 ASPHD1 MAPK8IP2 RUNDC3A CEP15 CAMK2N2 SEZ6 CDK5R2 AMER3 CELSR3 SPNS2 SLITRK1 LRTM2 RAB39A CARMIL2 SCAMP5 REST KCNB1 KCNH6 MAPK11 DLGAP3 STMN3 SYP TMEM198 SPTBN4 KCNK3 DISP2 TMEM151A SYT5 RTN2 SCN8A LRRC24 SEC14L5 CELF3 ATP1A3 VGF KCNC2 KREMEN2 RELL2 MAPK8IP1 TMEM121B PTPRN2 BSN SYN1 RTBDN DPYSL4 SMPD3 TUBB3 PCDHA11 GPRIN1 NFASC FSTL5 CCDC92B MMP24 UNC13A UNC5A PAQR4 PGBD5 HBA1 PPM1E KCNC1 XKR7 SCRT1 KCNH2 AP3B2 GABBR2 CPLX2 CPLX1 KCNC3 INKA2 HRH3

Column: 12915_2024_1879_MOESM8_ESM.xlsx-depmap_predictability_data_REST-feature
Genes (45): POU5F1 CTDSP1 SYT12 PXDN DEFB115 RNF2 EPHA5 CNRIP1 VWA8 TCAF2 BMP7 CRB3 TRIM55 RFLNB ANKRD42 TDRD3 CTAGE15 ITPR1 UBB ZBP1 VOPP1 EFHD1 BTRC PYGO1 PEX11B REST ACSL4 PLAAT1 OR2T5 BDNF NANOG NUCB1 SCN2B KDM1A LCTL CNGB3 CRHBP PDE4DIP ADAMTS10 TBP NR0B1 VASH1 VNN2 H4C8 HDAC11

Column: 12915_2024_1879_MOESM9_ESM.xlsx-Primer_sequences-Transcripts_gene_locus
Genes (26): SYP L1CAM CPLX1 ACTB PROM1 REST BEX1 CELSR3 CHGB ACSL1 SCAMP5 ACSL3 ACSL4 ID3 RUNDC3A ALDH1A3 CPT1C PDGFRA AP3B2 MGMT SOX11 ALDH3A2 NEDD9 SNRNP27 FGFR1 S100A4

Column: 12915_2024_1879_MOESM10_ESM.xlsx-G_-_qPCR_REST_target_genes-Unnamed_0; 12915_2024_1879_MOESM10_ESM.xlsx-J_-_qPCR_A172_GR-28-Unnamed_0; 12915_2024_1879_MOESM10_ESM.xlsx-K_-_qPCR_T98G_GR-28-Unnamed_0
Genes (6): CHGB CPLX1 AP3B2 SCAMP5 SYP RUNDC3A
